Gene lists read by software from the paper's tables and supplementary files (Rummagene). Names were converted to human gene symbols, whatever the organism studied; row order is not kept.

Genes (197): IFNA6 CD1D TAP1 HLA-DRB5 PPBP HLA-DRB4 RAET1E DCD DEFA6 HLA-DMB PSMD5 PSMC3 PSMD8 LCN1 PSMD4 DEFB4A HLA-DQB1 PSME1 UBR1 PSMD7 IFNA5 S100A12 KIR3DL1 PI3 LCN6 NFYC HLA-E IFNA13 PSMC5 RFX5 FCGRT PSMD3 CXCL12 HLA-DQA1 KIR2DL3 CCR10 DEFB103B CCL13 KIR2DL1 RELB ECPAS CELA1 ADRM1 CXCL8 DEFA1 PDIA3 ERAP2 TMSB10 KIR2DL4 KIR2DS1 DEFB1 KLRC1 DEFB106A LTA HLA-F KIR2DS4 RAET1L HSPA4 RAET1G IFNA4 HLA-DRA COLEC10 CD1E HFE HSPA8 IFNA16 CTSL TAPBPL NFYB AP3B1 TAP2 PSME2 HLA-DOA HSPA2 PSMD14 KIR3DL3 KIR2DS3 HLA-B TRPC4AP HLA-DRB1 SLC10A2 CTSS CTSE PF4 PDIA2 UBXN1 KIR3DL2 DEFB103A CAMP ERAP1 PSMC4 ULBP3 KLRC2 CTSB HTN3 CD4 PSMD11 CD74 ULBP2 CD1B HSP90AB1 CLEC4M LCN2 CXCL11 MICA CD209 CD8B PSMC1 TAPBP KLRC3 ELANE HSP90AA1 CXCL5 HAMP CD8A CXCL14 LGMN CALR BPI IFI30 IFNA17 ULBP1 MR1 CXCL9 S100A9 HSPA5 KIR2DS5 IFNA14 DEFA5 KLRD1 KIR2DL2 HSPA1A S100A8 HSPA6 MICB CXCL6 RFXAP CCL8 LCN8 IFNA8 CXCL16 CCL1 PSME3 KIR2DL5A PENK HLA-A NFYA PROCR PSMB8 SLPI IFNA1 SEM1 HSPA1B CXCL1 IFNA21 PSMD13 DEFA4 THBS1 HLA-DPA1 BPIFC HLA-DOB PSMD6 HSPA1L CD1A AZGP1 HLA-C CXCL3 HLA-DQA2 PSMD1 REG3G IFNA2 CD1C KLRC4 XCL1 HLA-G B2M HLA-DRB3 RFXANK FCER1G IFNG IFNA10 PSMC2 DEFA1B PSMD2 HLA-DMA PSMD10 CIITA HLA-DPB1 IFNA7 ICAM1 CREB1 CXCL2 CXCL10 DEFA3 CXCL13 CANX PSMC6
Column: Table_1.xls-TF-Table_S1_The_immune-related_genes_and_TFs
Caption: Treg expression, we further compared the expression level of an immune-related gene set ( **Table S1**)  Click here for additional data file

Genes (188): DUOX1 S100Z SOCS1 C8G SPAG11A DEFB129 DEFB119 DEFB134 SPAG11B CCL20 TMSB15B CYBB HJV IDO1 S100A2 DEFB106B IFNL1 SFTPA1 MMP12 S100B S100A14 FABP6 CETP PTGDS PLAAT4 SFTPA2 CRABP2 S100P SOCS3 DEFB115 SFTPD DEFB116 LEAP2 DEFB114 PGLYRP2 DEFB132 DEFB112 RBP2 TCHHL1 PLAU S100A3 GDF15 RBP5 WFIKKN1 WFDC2 PML COLEC12 IFNGR1 A2M SERPIND1 PF4V1 ADIPOQ SLC22A17 AZU1 ORM2 PGLYRP4 IFNG DEFB105B STAT3 ZC3HAV1L LRP1 MAPK1 NOX4 TINAGL1 DEFB125 DEFB124 ORM1 RIGI SLC40A1 FABP5 MX1 IL15 NOX3 ANOS1 BCL3 S100A13 S100A7A S100A10 DEFB121 PAEP LCN12 TNFSF10 PGLYRP1 AEN BPIFB1 DEFB104B TNF PGLYRP3 LPA TGFB1 NOX5 ZC3HAV1 S100G DEFB118 DEFB136 LTF BPIFB6 TMSB4Y BPIFA2 BPIFA1 RNASEL TRIM5 NEDD4 ISG20 FABP12 IFNB1 APOBEC3G IFNAR1 BPIFB4 S100A11 PLTP S100A6 FABP3 DEFB110 S100A1 BPIFB2 LBP HTN1 DEFB131B FABP7 CRABP1 DUOX2 CTSG DEFB126 CTSL OBP2B TLR2 RBP7 DEFB130B MUC5AC LMBR1L ISG20L2 SEMG1 PRTN3 S100A5 DEFB107A IL6 STAT1 LCNL1 DEFB131A MBL2 S100A16 APOD FABP2 DEFB108B FABP9 DEFB128 IFIH1 LCN9 LCN10 DEFB104A TFRC TMSB4X IRF3 TLR3 TMSB15A PMP2 CTSS DEFB123 IRF1 DEFB127 DEFB113 MAVS DEFB135 IFNL2 R3HDML UMODL1 S100A7 MMP9 APOBEC3F FABP4 NFKB1 RBP1 OASL NOD2 DEFB130A DEFB4B OBP2A PI15 BPIFB3 BPIFA3 RBP4 TLR4 IL1B DEFB107B NOX1 DEFB105A LCN15
Column: Table_1.xls-TF-Unnamed_1
Caption: Treg expression, we further compared the expression level of an immune-related gene set ( **Table S1**)  Click here for additional data file

Genes (196): PLA2G2A DMBT1 ANXA6 HLA-B LEP LIMS1 PDGFRA CCR6 SYTL1 GNLY F2RL1 PRDX1 TNFAIP3 GBP2 ITGAV IL12B EED KNG1 BECN1 ACO1 ELAVL1 KLKB1 TNFSF4 PPIA IFNLR1 CST4 VEGFA PCSK1 FGA CXCR1 CREB1 BPHL SLC11A1 SRC FCN2 HGF APOM TLR1 AQP9 CCL4 VTN CHIT1 JAK1 HTR1A LYZ IL1A STAB2 CYLD DHX58 CSRP1 TNFRSF10B KLRK1 SLC29A3 TRIM27 NOD1 CCL15 ZYX CCL14 IL7R JUND ABCC4 UNC93B1 HMGB1 DCK NEO1 VCAM1 KCNH2 MPO RELA PDF PLSCR1 MX2 MAPK14 DES TPT1 LANCL1 ISG15 PCSK2 AHNAK CD8A RNASE3 ALB CCL28 TANK SEMG2 APOBEC3C GRN TRAF3 MASP1 SP1 CD81 CACYBP OAS1 IRF5 IL18 MAP2K1 CD14 IL17A EIF2AK2 WNT5A HRG DLL4 TMPRSS6 ILK TK2 PTGS2 MUC4 TLR7 MASP2 MAPT CD40 BIRC5 MAPK8 B2M TNFRSF10A PGC TPM2 TRIM22 HDAC1 MARCO CSK SKIC2 MSR1 RSAD2 JUN NFKBIZ STING1 DDX17 GNAI1 AGER SPINK5 CCL5 FURIN IFNA1 ECD MAPK3 CD40LG MAP2K2 TLR8 APOH FASLG NOS1 CLDN4 IFNAR2 TCF7L2 TFR2 IKBKE SEPTIN7 PTX3 LTA NLRX1 NDRG1 CCL16 ACTA1 PRDX2 DAXX F2R PDYN LMBR1 SOD1 RNASE7 SERPINA3 CD4 TKFC IL27 PROC NOS2 ROBO3 IRF7 BACH2 ADAR EPPIN HFE PDGFRB HMOX1 PIK3CG APOBEC3A TNFSF11 LALBA IL22 PPP4C LTB4R APOBEC3H ARG2 IREB2 ARRB1 VIM BST2 IRF9 ACTG1 PDCD1 GFAP TBK1 TYK2 ELN FGF2
Column: Table_1.xls-TF-Unnamed_2
Caption: Treg expression, we further compared the expression level of an immune-related gene set ( **Table S1**)  Click here for additional data file

Genes (148): JAK2 RASGRP3 TNFSF10 PIK3R1 NFATC4 TNF NFKBIB CCL2 CR2 PIK3CG PLCG2 VEGFA FGR CCL7 IFITM1 ACKR2 CCL22 GNAI1 PPP3CA BTK CXCL12 CXCR4 VAV3 CCR10 CXCL1 PPP3R2 FCGR2B KRAS CCL11 CHP2 PTGDR TAFA5 GSK3B VAV1 GRK2 PTPN6 CCL4L1 IL1B VDR CXCR6 CCR7 PIK3R5 IL10 XCL2 PIK3CB CD40 CCL20 CCL1 PRKCB IKBKB CCL26 CHUK CCL17 CHP1 BLNK CCL13 VAV2 CARD11 LTBP1 CCR8 NFKB1 DEFB4A CD22 CCL5 DEFB103B CCL3L3 RAC2 RNASE2 F2RL1 ACKR4 XCL1 INPP5D TAFA3 PIK3R2 BCL10 CD81 RELA CCR3 CCR5 AKT1 JUN IKBKG CD72 IGH CCL28 PTK2B CXCL10 NRAS IL18 CCL24 RAC1 PIK3CD CCL4L2 CCL19 PIK3R3 LYN RAC3 CCL18 CCL21 NFATC1 IL6 PPP3R1 CCL3L1 CRP IL1A LILRB3 AKT2 TAFA1 HCK AKT3 NFKBIA NFAT5 ARRB1 CCL23 CCL27 CD79B CD19 MIF PPP3CB PTK2 MALT1 NFATC2 IL4 CCL25 FOS HRAS PPARG SYK CDH1 OLR1 NFKBIE IL13 CD86 CCR1 CXCL11 TXK PPP3CC NFATC3 PIK3CA CD79A TAFA4 CXCL2 TAFA2 MMP9 IL2 CCL8 CCR4 CCL3
Column: Table_1.xls-TF-Unnamed_3
Caption: Treg expression, we further compared the expression level of an immune-related gene set ( **Table S1**)  Click here for additional data file

Genes (196): LECT2 CCL25 CCL13 CMKLR1 ROBO3 XCR1 ADIPOQ PLXNB3 XCL2 CCR10 DEFA5 C3 FPR2 EDN2 CXCL8 ACKR1 ANGPTL7 CCL21 SEMA3C BTC CCL3L3 PPBP PLXNA3 PLXND1 BMP7 FGF10 PF4 CGB8 TNC PLAU ADA2 SAA1 PLXNB1 ACKR2 SBDS CCL3L1 BMP5 CGB5 PF4V1 CCL28 BMP6 CXCR2 CXCR4 PLXNB2 CGB7 PROK2 ACKR4 CGB1 CXCR1 CCL4L1 CCL1 AGRP CLCF1 CCR5 CER1 CD70 CCL15 CDNF SEMA3G BMP8B DEFA1 AVP CCL4 CCL19 CCR6 CMTM4 CCL22 SAA2 CCL8 EDN1 ANGPTL5 CCR8 CYSLTR1 CHGA CCL14 AGT CMTM2 MYDGF SEMA5A TYMP EDN3 BMP4 CD40LG DEFB103B PTGDR2 BMP15 CCR9 AZU1 MANF CCR4 GPR32 CCR3 CCL26 CCL17 AMBN SLIT2 ROBO2 C5AR2 CXCL3 PLXNA1 GPR17 CXCR5 CMTM1 CMTM3 CCL7 SEMA4A CCL16 CGB2 SEMA6C DEFB4A C5 GPR33 CCL24 SEMA6A SEMA4D SEMA7A SEMA3D SEMA4G SEMA6B ADM2 RNASE2 BMP2 CCL18 CAT HTN3 DEFA3 CAMP CXCL2 CX3CR1 CCL27 SEMA4C BDNF SEMA3E CALCB CLEC11A CCK CGB3 SEMA3B CD320 PTAFR BMP8A BMP1 BMP3 C5AR1 PLXNA4 CCL3 PLXNC1 CALCA PLAUR CCL20 CCL11 CKLF CXCL9 CGA CCR7 SLIT1 APLN CCR1 CHGB CCRL2 FGF2 CYSLTR2 BMP10 SEMA4B ROBO1 AREG DEFB1 CXCR3 EDNRB CXCR6 CCL4L2 CMA1 CCL23 EDNRA LTB4R AMH SEMA3F PLXNA2 FPR1 CXCL6 CCL5 RXFP3 AMELX ADM SEMA4F LTB4R2 SEMA6D ARTN ACKR3 SEMA3A SEMA5B CXCL5 XCL1 CCL2 CCN1 DEFB104A
Column: Table_1.xls-TF-Unnamed_5
Caption: Treg expression, we further compared the expression level of an immune-related gene set ( **Table S1**)  Click here for additional data file

Genes (199): EPO DEFB103B GDF10 CXCL13 EBI3 GPHB5 GCG IL20 INSL5 GIP IL5 IFNA17 GPI GRP FGF5 IL4 FGF9 IL9 GMFG FGF8 GDF9 JAG2 FAM3D INS-IGF2 INHBA GH1 IL1B GDF1 IFNB1 CCN1 IFNA1 IL24 FGF20 IFNL3 IL18 IL38 IFNL2 FGF19 CSH2 CSPG5 GDNF FASLG FAM3C IFNA4 CXCL6 IGF1 INHBE HGF IL23A IGF2 DEFA5 IL36RN FGF2 IL16 FAM3B GDF11 FSHB HAMP IL31 CXCL10 IFNW1 CNTF GMFB CXCL11 IL25 IL21 FGF6 IL13 EPGN GNRH1 IL17C IFNE IFNA5 IL12A GDF3 CXCL12 INSL3 DEFA1 IL19 GAST EREG IAPP IFNA21 IFNA2 IFNA7 IL7 IFNK DEFB104A IFNA16 CMTM8 IL36G CORT IFNL1 FGF11 CXCL1 IFNA6 DEFB1 GALP GNRH2 GDF2 GHRL IL1A IL36A IL17D HDGF IL6 FGF22 IL36B CSF1 IL17B EDN1 IL22 GAL IL6ST IFNG CXCL9 INHA GHRH ESM1 FGF13 CCN2 GDF5 CXCL2 HTN3 FGF12 FGF17 FGF14 GUCA2A IL17F CSH1 FGF16 DEFB4A EGF CMTM6 FLT3LG IFNA13 INSL4 IL27 HBEGF IL34 CSF3 CXCL5 DKK1 IFNA10 GH2 FGF21 EDN3 FGF10 FGF7 IL37 FGF1 DEFA3 INS CXCL17 GDF15 GDF6 IL33 IFNA8 IL10 IL11 IL1RN IL3 HDGFL3 CX3CL1 FGF18 JAG1 FIGNL2 CXCL3 IL15 FGF4 GKN1 CTF1 GREM1 CXCL14 GREM2 GPHA2 CMTM5 FGF23 IL12B GDF7 FGF3 IL26 INHBC CTSG IFNA14 INHBB CMTM7 CXCL8 EDN2 VEGFD CSHL1 CSF2 IL32 CXCL16 IL2 INSL6 GRN IL17A CRH
Column: Table_1.xls-TF-Unnamed_6
Caption: Treg expression, we further compared the expression level of an immune-related gene set ( **Table S1**)  Click here for additional data file

Genes (197): UCN POMC AVPR2 PRL SEMA3F LTA PROK2 LHB BMPR1B TSLP TNF ACKR2 SEMA3E NENF TNFSF14 APLNR NMB KITLG SEMA6B S100A6 ADIPOR2 MIA STC2 KL TRH TNC NODAL ANGPTL2 NTF4 VGF SCGB3A1 AMHR2 SEMA4F ANGPTL3 TNFSF13B NDP ACVRL1 RETN MIF ENDOU SST ADRB1 RLN1 PENK TNFSF13 LECT2 MSTN NPPB PF4 SEMA4C LEFTY1 NRTN ADIPOR1 TNFSF15 AIMP1 TYMP NPY TXLNA PTH TAC1 AGTR2 SEMA4D NRG1 LTBP3 TG SBDS OSTN TOR2A PROK1 NAMPT SEMA6C PNOC SEMA3G SCT C3AR1 SEMA4G TNFSF4 REG1A VEGFC ACVR2A AVPR1B RLN3 TNFSF18 OGN LEFTY2 CALCR ANGPTL1 THPO XCL1 ANGPTL6 UCN3 PTN NGF SEMA3A PSPN PLAU PDGFRA PYY SEMA5B SCG2 VEGFB TNFSF12 C5AR1 PGF PTH2 SEMA7A PPBP PDGFRB LRSAM1 RNASE2 VEGFA NTS LIF TGFA ANGPT4 STC1 NRG4 OSM ADRB2 OSGIN1 CRIPTO3 SECTM1 SAA2 ADCYAP1R1 SPP1 QRFP LTBP4 NRG3 AVPR1A LTB TNFSF11 ACVR2B SLIT2 PDYN TGFB2 TGFB1 TGFB3 NPFF SEMA3D LTBP2 PDGFA RABEP2 UCN2 LACRT PRLH BMPR1A TNFSF9 AGTR1 BRD8 OXT VIP PDGFRL ACVR1B NUDT6 AR SEMA6A PDGFC PF4V1 NPPC TNFSF8 LTBP1 RETNLB PMCH CCN3 ACVR1C CRIPTO SEMA3C TSHB MDK PTHLH NRG2 CALCRL RLN2 TNFSF10 UTS2B SLIT1 NTF3 ANGPTL4 LEP XCL2 PPY SEMA6D BMPR2 MLN SLURP1 NPPA SEMA4B SEMA3B SAA1 ANGPT1 RABEP1 SEMA4A UTS2 PDGFD TNFRSF11B SEMA5A PDGFB
Column: Table_1.xls-TF-Unnamed_7
Caption: Treg expression, we further compared the expression level of an immune-related gene set ( **Table S1**)  Click here for additional data file

Genes (198): GNRHR GHSR MLNR NR2E3 PLXNB2 IL12RB1 CYSLTR1 IL27RA HNF4G C5AR2 MC3R NR3C1 IGF2R IL22RA1 NR0B1 HTR3A MC1R FLT1 IL2RG OSMR FGFR1 FGFRL1 NR4A1 LGR4 IL17RD IL17RE CXCR6 FPR2 IL12RB2 CCR9 OXTR MC4R PTGDR2 IL1RAP FSHR EDNRB NR3C2 CXCR1 CRLF2 CCR5 MCHR2 LHCGR CXCR2 CX3CR1 OGFR HTR3E NR1I2 OPRK1 PLXNA3 CSF3R IL3RA CCR6 IL33R GPR33 PLAUR ESRRA ENG IL17RC HTR3C FLT3 IL13RA2 NPR1 GPER1 PLXNA1 NGFR NR1H2 ACKR4 CMKLR1 OPRM1 IL15RA PGR CRIM1 IL23R CCR1 GLP2R NR2F1 ACKR1 PPARD GALR2 NPR3 FLT4 GHR NMBR GCGR NR4A3 PLXNB1 IL2RB IFNLR1 CSF1R IL22RA2 OPRL1 IL17RA FGFR3 CXCR5 IL6R EGFR PPARG CRLF3 CCR3 ACKR3 NR1I3 CYSLTR2 IL31RA IL5RA IL36R IL18RAP IL1R2 IL9R CCR8 OPRD1 NRP1 PPARA IL11RA NR2E1 CRLF1 ESRRB NR1H3 IFNGR2 IL2RA IL21R IFNGR1 LGR6 CNTFR MET IL13RA1 LEPR HTR3D CCR7 IFNAR2 CCR4 NR2C1 IFNAR1 HTR3B PLXNC1 NR1D1 NR6A1 IL10RA CRHR1 CXCR4 GALR3 CSF2RA LTB4R2 MTNR1B NR2F6 IL10RB EPOR NR5A1 LTB4R CXCR3 PGRMC2 PLXND1 NRP2 IL4R PLXNA4 INSR CSF2RB LTBR CRHR2 CD40 GPR32 NR2F2 PRLHR MTNR1A PLXNB3 LIFR MCHR1 EDNRA ESR2 CCRL2 IL17RB ESR1 FPR1 IGF1R MC2R GLP1R NR2C2 GIPR IL1R1 GPR17 NR5A2 IL20RA PLXNA2 IL20RB LGR5 ESRRG NR1H4 MPL IL7R NR4A2 NR0B2 GHRHR KDR NR1D2 FGFR2 FGFR4 IL18R1 CCR10 HNF4A
Column: Table_1.xls-TF-Unnamed_8
Caption: Treg expression, we further compared the expression level of an immune-related gene set ( **Table S1**)  Click here for additional data file

Genes (197): RXRB IL17B IFNW1 RXFP2 SSTR2 SDC4 IL1R1 TNFRSF1A IL20RB ROBO3 IFNGR2 TXLNA TIE1 IL36A IL17C KLRC2 KLRC1 PTGER4 IL13 TNFRSF13C TNFRSF8 IL13RA2 IL12B IL21R PTAFR IFNL1 IL1B IFNA21 IFNE TNFRSF4 IL18R1 IL11 TGFBR3 IFNA4 KIR2DL3 IL36R SDC3 VDR IFNA13 TNFRSF10A VIPR2 IL15RA IL17RC IL19 RORB IL16 IL3 RORA IFNA17 IL1A IL2RB IL3RA PTGDR IFNA10 IFNK IL22RA2 IL22 IFNL2 IFNA5 PTGER1 HLA-A IL1R2 THRA TNFRSF21 IL17D HLA-E IL27 TEK IFNGR1 IFNL3 RARG IL23R IL36G IL13RA1 IL36RN IL9 RXFP3 IL4R IL26 IL12A HLA-C KLRC3 TNFRSF19 IL20RA KIR3DL2 IFNA16 IL32 CXCR1 IL36B TNFRSF6B IL24 IL17F IL22RA1 TNFRSF12A IL25 RXFP1 IL23A TNFRSF1B IL9R IL12RB2 SDC1 IL1RN RARA PTPN6 PTGER3 TSHR HLA-B IL15 PTGDS PTH1R TUBB3 RXRG TNFRSF18 TNFRSF9 IL17RE IL37 TNFRSF11A IL20 IL2RG PTPN11 HLA-G IL2RA KIR2DL1 IL7R IFNA14 IL18RAP TNFRSF10D KIR2DL4 IFNA2 KLRD1 IL6R IL10RA TNFRSF10C KIR3DL1 PRLR IL17A IL17RA SDC2 IFNB1 RORC TNFRSF10B TNFRSF13B IL6 IL6ST TGFBR2 IL1RAP ROBO2 IL34 IL2 CXCR2 IFNG PTGFR IL17RD IFNAR2 ROBO1 SORT1 SCTR TNFRSF14 IFNA8 RARB THRB RXRA S1PR2 IL12RB1 TNFRSF17 S1PR1 IL7 IL18 XCR1 TGFBR1 IFNA7 KIR2DL5A SSTR1 IL10RB TACR1 IL33R IL11RA IL5RA IFNLR1 IFNA6 SSTR5 PTGER2 IL21 IL31RA IL17RB IL33 VIPR1 PTH2R IL27RA KIR2DL2 IL31 TRHR IL4 TNFRSF25 CXCL8 IL38 IL5
Column: Table_1.xls-TF-Unnamed_9
Caption: Treg expression, we further compared the expression level of an immune-related gene set ( **Table S1**)  Click here for additional data file

Genes (164): PDCD1 IFNA14 IKBKG AKT1 IFNA13 PPP3R2 CD244 ITK IFNA8 IFNGR1 RAC2 MAP3K14 CD4 FASLG PAK1 MALT1 VAV3 ULBP2 ICAM2 CD48 SHC3 FCGR3A IFNA2 CARD11 IFNG IFNB1 SHC2 RAF1 GRB2 PAK2 PAK6 VAV1 IFNGR2 JUN FAS LAT BRAF PRKCG PPP3CB SH2D1B ULBP1 ZAP70 KIR2DS3 PRKCA CHP1 NCR1 RHOA LCK CDC42 PTPN6 NFKBIA NCR3 SHC4 RAC1 NFATC3 MAP2K2 IFNAR1 MAPK3 PAK3 NFKB1 CD247 CTLA4 CBLC MAP2K1 SYK SH2D1A SOS2 PPP3CA NCK1 NRAS KRAS BID SH3BP2 CBL MICB NFATC2 PLCG1 TNFSF10 IFNA7 IL2 FYN IL4 ICAM1 FCER1G VAV2 PRKCB PAK4 PRF1 NFATC4 TEC AKT2 KIR2DS4 NCR2 IFNAR2 FOS MICA TYROBP ITGB2 PIK3R2 NFAT5 NFATC1 CD3E IKBKB SOS1 PIK3R5 CD40LG PIK3CB CSF2 PIK3CD IFNA4 PLCG2 PIK3R3 CBLB PPP3CC CD3G PPP3R1 KIR2DS5 PTK2B PTPRC ICOS CHP2 TNFRSF10D AKT3 GZMB TNFRSF10B CD3D IFNA1 ITGAL NFKBIE TNFRSF10C TNFRSF10A KIR2DS1 IFNA6 NCK2 FCGR3B PIK3R1 PAK5 ULBP3 KLRK1 IFNA10 MAPK1 RAC3 BCL10 IFNA17 ARAF RELA CHUK GRAP2 NFKBIB IFNA21 CASP3 CD8B SHC1 PIK3CG LCP2 HCST IFNA5 HRAS IFNA16 MAP3K8 CD8A TNF CD28 PIK3CA
Column: Table_1.xls-TF-Unnamed_10
Caption: Treg expression, we further compared the expression level of an immune-related gene set ( **Table S1**)  Click here for additional data file

Genes (30): BRD2 BRD1 ARNT BRD4 BDP1 EPOP ADNP ASCL1 ATF4 BRD3 ATF1 BACH2 BRCA1 BACH1 ATF3 ATF2 ATF7 BMI1 BCL3 ARID3A AR BMAL1 BATF BRF1 AFF4 BCL6 ASH2L BRF2 BCL11A BHLHE40
Column: Table_1.xls-TF-Unnamed_12
Caption: Treg expression, we further compared the expression level of an immune-related gene set ( **Table S1**)  Click here for additional data file

Genes (30): E2F4 CUX1 E2F1 CIITA CBX3 CHD2 CHD7 CDK7 CREBBP CENPA CHD8 CEBPB E2F3 E2F6 CBX2 CBFB CTNNB1 CDK2 DYRK1A CBX7 DNMT1 CHD1 CDK9 INTS11 CDK8 DNMT3A CEBPA CDX2 CBX8 CBX5
Column: Table_1.xls-TF-Unnamed_13
Caption: Treg expression, we further compared the expression level of an immune-related gene set ( **Table S1**)  Click here for additional data file

Genes (30): ELF1 E2F7 ELK1 ETV1 ESR1 EBF1 EZH2 FOSL2 FLI1 ELF5 ERCC6 FOXA1 ELK4 ETS1 EPAS1 EOMES EZH1 ELL2 ERG EGR2 EP400 FOS EHMT2 ESRRA EED EGR1 EMX1 EHF EPO FOSL1
Column: Table_1.xls-TF-Unnamed_14
Caption: Treg expression, we further compared the expression level of an immune-related gene set ( **Table S1**)  Click here for additional data file

Genes (30): FOXP2 HDAC3 GATA4 HDAC1 HNF4A HCFC1 HIF1A GRHL2 FOXO3 H2AX FOXO1 FOXK1 GTF2B GATAD1 GTF2F1 FOXP1 FOXA2 GTF2I HDAC2 FOXP3 GREB1 GATA3 HEY1 GATA6 HIRA HDAC6 GABPA HNF1B FOXM1 GATA2
Column: Table_1.xls-TF-Unnamed_15
Caption: Treg expression, we further compared the expression level of an immune-related gene set ( **Table S1**)  Click here for additional data file

Genes (30): JUN KDM5C KAT2B HOXC11 KDM1A IRF5 KDM4C JUND KLF11 HOXC9 IKZF1 KAT5 HNF4G KDM6B HSF2 KDM3A HSF1 JUNB KDM2B IRF3 JARID2 HOXB7 HOXB13 IRF4 JMJD1C KDM5A HOXA9 KDM5B JMJD6 IRF1
Column: Table_1.xls-TF-Unnamed_16
Caption: Treg expression, we further compared the expression level of an immune-related gene set ( **Table S1**)  Click here for additional data file

Genes (30): MYC MYBL2 MEIS1 MBD2 LEF1 LIN9 MAX MITF LMNB1 MAFF LHX2 MAZ KLF4 MEF2A MYB MEF2B MEF2C MAFK NCAPG LMO2 LYL1 MYH11 MED12 KLF5 MBD3 NANOG MXI1 MECP2 MAF LMNA
Column: Table_1.xls-TF-Unnamed_17
Caption: Treg expression, we further compared the expression level of an immune-related gene set ( **Table S1**)  Click here for additional data file

Genes (30): NR1H2 PAX5 NR2F2 NFYA PAF1 PDX1 NR3C1 NFYB NCOR2 PBX3 POLR3A NFATC1 NIPBL NR4A1 NR2F1 NR5A2 POLR3D PHF8 NFIC PBX1 POLR2B PAX6 PML NR2C2 NFE2 PIAS1 NOTCH1 NRF1 PAX3 OGT
Column: Table_1.xls-TF-Unnamed_18
Caption: Treg expression, we further compared the expression level of an immune-related gene set ( **Table S1**)  Click here for additional data file

Genes (30): RFX2 SAP30 RXRA POU5F1 PPARG PRKDC RFX5 RARG PPARD RARA PRDM1 RUNX1 RBP2 SETDB1 RING1 RELA RCOR1 RBL2 RAG1 RBBP5 RYBP SALL4 POLR3G RUNX1T1 RB1 RBPJ SCML2 RNF2 POU2F1 RXRG
Column: Table_1.xls-TF-Unnamed_19
Caption: Treg expression, we further compared the expression level of an immune-related gene set ( **Table S1**)  Click here for additional data file

Genes (30): SMAD2 SMAD4 SOX9 SF1 SMAD3 SREBF1 SIRT6 SOX17 SRC SP2 SRF SNAPC4 SMARCC1 SIX5 SOX4 SMARCA4 SNAPC2 SMAD1 SMC3 SMARCB1 SPDEF SIN3A SNAI2 SPIB SMARCC2 SFPQ SREBF2 SOX2 SMC1A SFMBT1
Column: Table_1.xls-TF-Unnamed_20
Caption: Treg expression, we further compared the expression level of an immune-related gene set ( **Table S1**)  Click here for additional data file

Genes (30): STAT2 TEAD4 TAT STAT6 STAT1 STAT5B THAP11 TFAP2C STAT5A TCF7L2 SUMO2 TP53 TCF21 SUPT5H TBP TERF1 STAT4 TCF7L1 TFAP2A TERF2 TBL1XR1 SUMO1 TCF12 TCF7 STAT3 TEAD1 TAL1 TET2 TAF1 SSRP1
Column: Table_1.xls-TF-Unnamed_21
Caption: Treg expression, we further compared the expression level of an immune-related gene set ( **Table S1**)  Click here for additional data file

Genes (18): USF2 TTF2 VDR YY1 ZBTB33 XBP1 UBTF TRIM28 VEZF1 TP63 USF1 WDR5 WWTR1 ZBTB17 YAP1 XRN2 NSD2 TP73
Column: Table_1.xls-TF-Unnamed_22
Caption: Treg expression, we further compared the expression level of an immune-related gene set ( **Table S1**)  Click here for additional data file

Paper: PMC9237245
